Paper: PMC9004629
Source: Rummagene, which extracts columns of genes from supplementary tables. Genes are given as human symbols even where the study used another organism, and not in the table's order.

Column: 12920_2022_1234_MOESM1_ESM.docx-0-Gene
Caption: that expression of CKS2 mRNA in OS tissues had an elevated trend (Additional file **1**)  Additional file 1. Supplementary Figures S1-S7 and supplementary Table S1
Genes (10): NONO PPIL4 SET PSMD12 DDX6 ANP32E DYRK1A THRAP3 ZNF146 TMPO
